Paper: PMC7819998
Source: Rummagene, which extracts columns of genes from supplementary tables. Genes are given as human symbols even where the study used another organism, and not in the table's order.

Column: 41540_2020_168_MOESM3_ESM.xlsx-blca-switch
Caption: Among the tumor class, we found a prevalent set of **2**  Supplementary Data 2
Genes (225): ANO9, ISL2, GALNT3, SALL4, SERINC2, RAB11FIP4, USP43, SLC4A11, FANCA, KRT14, STIL, AURKA, AP1M2, GAD1, ESRP1, NICOL1, WDHD1, CHMP4C, KDF1, IGSF9, LBX2, DHCR24, ANKRD35, CD24, CCDC9B, FOXL2, PADI1, CGB5, BRI3BP, RECQL4, CDCA2, CHAF1B, DHCR7, CELSR3, TFAP2C, TNNI1, FOXH1, WNT9A, COL7A1, OVOL2, ULBP2, KLHL35, IGFL1, ST14, DNAJC22, SBK1, ELMO3, B3GNT4, CYP27B1, GRM4, UCN2, TFR2, KLC3, EPHA1, MYH14, CDC25A, TICRR, DNA2, MATN3, WDR72, MNX1, CST6, EPN3, DMRTA2, SPAG4, FCRLB, SIM2, PLPP2, RCC1, KIF26B, PFKFB4, GRHL2, PRSS16, TLCD1, SACK1H, CDCP1, SLC29A2, ORC6, MYCL, GRB7, E2F7, DNMT3B, WWC1, HCAR2, MMP1, FANCD2, TIMELESS, DSP, CLEC5A, BLM, IBSP, ULBP1, LPAR2, DQX1, CHAC1, CD164L2, ECE2, MARVELD3, SLC9A7, SIX1, KIF18A, PRSS8, FABP6, CDC42BPG, TFAP2A, C2orf15, CEMIP, SACK1B, GALNT6, SLC27A2, JPT1, HMGA2, KRT9, SQLE, CDH3, CA9, PLPP4, RIPPLY3, EME1, MREG, MMP13, IFNLR1, NUP62CL, FGF11, HROB, BARX1, CCNF, PRR5-ARHGAP8, KIF4A, CXADR, SPTBN2, RASSF7, MAL2, SLC26A6, KNTC1, TMEM132A, IL22RA1, PROC, LIPG, CTAGE4, SLC44A5, CBLC, CLDN9, H2AC25, MAPK13, PRKCZ, GALNT14, CFAP20DC, TMEM74B, MEST, HJURP, LSR, COL11A1, PABPC1L, RELL2, SOX11, ZNF695, SPAG5, POLQ, RTN4R, SPRR1B, SPINT1, SOX21, MAPK15, DSG2, EN2, HOOK1, RDM1, C1QTNF6, AGMAT, PARPBP, AMN, ZNF488, TMEM52B, CKMT1A, KPNA2, SLC12A8, HMGB3, SAMD15, CCNE1, SIX4, EPCAM, WNT3, MYO5B, RBBP8NL, ERCC6L, SLC19A1, KRT18, KIF18B, SLC16A13, GINS1, ESM1, PPFIA4, TONSL, CCDC150, CDC6, CCNB1, CRYBG2, RAC3, SYNE4, BICDL1, ARHGAP8, SAPCD2, ETV4, OTX1, FANCB, MTFR2, GJB6, CKS2, MROH7, CAMSAP3, LYPD6B, S1PR5, RAP1GAP, NAGS, IGF2BP3, FANCI, DMBX1, RASAL1, ATAD5, CNKSR1, CST1, RHPN1, CTSV, AUNIP

Column: 41540_2020_168_MOESM3_ESM.xlsx-brca-switch
Caption: Among the tumor class, we found a prevalent set of **2**  Supplementary Data 2
Genes (239): SPATA17, E2F7, RRM2, CDCA8, HELLS, FANCI, BUB1B, TYMS, POLQ, EPYC, MND1, UBE2C, CIT, AP1M2, ECT2, NCAPH, CDC45, TRIM59, CAMK2N2, TNNT1, CDCA5, KPNA2, E2F1, SPC25, HMGB3, NUSAP1, MMP13, GTSE1, COL11A1, STIL, NDC80, RUMY2, TK1, ORC1, MTFR2, RMI2, PKMYT1, PYCR1, EPN3, RAB26, SAPCD2, TPX2, SACK1H, HJURP, BUB1, TACC3, CCNB2, PAFAH1B3, CEP55, CKS2, BMP8A, GRM8, EME1, ESRP1, SPAG5, COL10A1, RHPN1, POC1A, MMP11, SHCBP1, DIAPH3, NEIL3, E2F8, RAD51, PIMREG, GPRC5A, TROAP, PAQR4, TONSL, NUF2, DTL, CNIH2, KIF26B, NUP210, FOXM1, FANCA, MAD2L1, HSD17B6, BRIP1, HAGHL, MKI67, KIF11, PTTG1, ASPM, ANLN, ERCC6L, DEPDC1, SPC24, CDKN3, SBK1, RDH16, LAMP5, RAD51AP1, MMP1, JPT1, H2AC17, AURKA, KIF23, MARCHF4, INHBA, PBK, IGSF9, MELK, METRN, CTXN1, ASF1B, KIF2C, HCN2, KIFC1, CDCA2, ORC6, OIP5, ZNF695, CEMIP, SRMS, TTK, ARHGAP11A, KIF15, ESM1, H2BC5, HAPLN1, HMMR, EXO1, SALL4, EZH2, TFR2, TPD52, SLC50A1, SKA1, PLK1, GINS2, GJB2, CDC6, KIF4A, S100P, CCNA2, PPEF1, CFAP45, FAM111B, RTKN2, IQGAP3, TOP2A, CCNE2, PNPLA7, ESCO2, CDT1, IBSP, UBE2T, MCM10, BICDL1, KIF20A, RUMY4, CDC25A, PRR19, RAD54L, UMODL1, TDO2, PLPP4, UBE2S, BIRC5, NEK2, CDCA3, CENPM, CKAP2L, DLGAP5, NKAIN1, TMEM145, CLEC5A, CDK1, CRB3, PROC, SKA3, TMEM132A, H2AC18, H2BC9, CENPA, SGO1, CHRNA6, RUMY1, GINS1, CENPE, CENPK, SACK1D, CCNB1, TLCD1, AURKB, UHRF1, DEPDC1B, TRIP13, KNL1, KIF18A, ZWINT, LRFN2, KIF14, ITPKA, ADM2, RBBP8NL, MAPK8IP2, CELSR3, TEDC2, CCN4, RDM1, LMNB1, CENPI, MYBL2, EPCAM, WDR62, CLSPN, CENPF, H3C4, HSH2D, GRM4, SLC7A5, RIPPLY3, AUNIP, LEF1, CDC20, CST1, E2F2, PRC1, PLAC1, CDC25C, PCLAF, RECQL4, GPRIN1, UNC5B, ESPL1, PTK6, GABRD, NCAPG, SQLE, BLM, CENPU, EVPL, RAMP1, TJP3, KIF18B, H3C10, F12

Column: 41540_2020_168_MOESM3_ESM.xlsx-chol-switch
Caption: Among the tumor class, we found a prevalent set of **2**  Supplementary Data 2
Genes (306): CCDC112, SHCBP1, ASPHD1, ITGB4, PPP1R9A, SPECC1, PAQR5, COL22A1, ESRP1, USP2, KREMEN2, FMN1, KIF11, AHNAK2, TRIM17, RHOV, USH1C, ETV4, TSPAN15, NEIL3, SPINT1, PAQR4, TNNT1, NUF2, IL11, CDC42BPG, RAB40A, B3GNT4, PRRX2, SLC24A5, CDCA7, LAMC2, UBE2T, DRP2, TCTN2, RAB25, SAPCD2, GRIP1, PLPP2, CCNA2, KCNG1, ZNF860, CDCA2, CD24, FANCB, GLB1L2, NFE2L3, KIF4A, SLC34A2, CAPS, MYOF, TOP2A, EZH2, SLC17A1, ECT2, ACOT11, RASAL1, ZNF185, FANCI, CKAP2L, GC, PTPN14, SPP1, TMEM132A, CDCA8, ACSL6, KRT7, EPCAM, GOLGA7B, WNK2, TRAF5, CCDC74B, MKI67, CTHRC1, CAMK2B, KRT80, BEX2, CHD3, PLP2, PMEPA1, KNTC1, DBNDD2, ILDR1, HAPLN3, MAPK15, CIP2A, CDC20, NCAPG, BCAN, RAB6B, CDC6, DPF3, MTFR2, ANO9, HDGFL3, TMSB15B, UHRF1, ENPP5, LPAR2, MYBL2, MLLT3, ECHDC3, RHBDL2, RHPN1, IGSF3, NEK11, RUFY4, TANC2, MELK, MCM10, KIAA1549, DNASE1, DUSP4, TGFB2, RECQL4, KIF14, NRSN1, DTL, ABCC1, SEPTIN3, UBE2C, CARD11, IQGAP3, TRIM59, DNAAF4, MYEF2, C1orf116, SRGAP1, PRC1, CPNE7, ANXA3, SEZ6L2, KIF26B, FOXM1, FAM167A, RIMKLA, PCLAF, CCNE1, ASNS, TRIP13, PPP1R3G, FERMT1, TTK, FAXDC2, TCEA3, B3GNT3, KIF18A, RAD51AP1, FAXC, WDHD1, H2AC25, FAM81A, DLGAP5, MAPK13, FRMD5, ANKRD13B, CCDC74A, GMNN, MTMR11, CDK1, PLCD3, TEDC2, SH2D3A, SPEG, FANK1, ITPR3, CHAF1B, CDKN3, PLK1, BIRC5, BAIAP2L2, SERPINA5, NALF2, FBXL2, PKMYT1, TEAD4, RMI2, NCAPH, CDT1, SLFN13, TLDC2, OGDHL, ARNT2, ARFGEF3, SULT2B1, TMEM61, SPATA17, CEP55, MPP3, ORC6, PCLO, BUB1, MBOAT2, IQCE, NPHP1, CLDN10, S100A11, EXO1, BUB1B, C3orf52, GPRIN1, CCNB1, PSMC3IP, GPRIN2, TESMIN, IGFALS, KIF15, SLC4A3, CLIP2, DEPDC1, ARMC9, DLG3, AURKB, TTC39A, PRELID3A, PRSS16, RAD54L, KIF2C, KCNQ1, ARHGEF38, RAD51, HAGHL, TMC5, CDCA5, NRSN2, AK8, CDCP1, ORC1, KIF3C, RACGAP1, GABBR1, DIAPH3, MMP11, S100A2, ASPM, HELLS, SLC38A1, HSD11B1, GRAMD1B, KIFC1, ASF1B, SPEF1, GINS1, PLEKHB1, SLC35F2, OTX1, SMPDL3B, OBSCN, RAP1GAP2, LAMB3, TMSB10, PIWIL4, LRRC1, HASPIN, NCEH1, CENPF, SLC17A3, PCNX2, NEK2, ZNF239, CCDC78, TDRD5, LRP8, SCRN1, GGT6, EPS8L3, MEP1B, SPATA12, NCS1, CENPM, E2F1, STK39, SLC7A1, PKM, BACE2, GULP1, EPHA10, PERM1, PAK6, FAM111B, TNFRSF19, E2F8, POLQ, MNX1, PFKP, MCM2, PBK, FOXJ1, SFN, CENPA, FANCD2, FA2H, GRID2IP, TCF19, TESC, KIF23, RGS17, SGPP2, POF1B, EPHB2, CDKN2A, BSPRY, C6orf132, FSCN2, MACIR, CCNB2

Column: 41540_2020_168_MOESM3_ESM.xlsx-coad-switch
Caption: Among the tumor class, we found a prevalent set of **2**  Supplementary Data 2
Genes (249): DSG1, TRIM29, MTBP, BTBD16, TGIF2, KLHL35, CTHRC1, GALNT6, PGC, ALDH1A1, CXCL5, TROAP, IL23A, MEX3A, EVA1A, TRIP13, DDN, MDFI, DSCC1, KRT80, NFE2L3, IFT56, PLEKHN1, SP8, CBY2, NEB, CXCL11, PRSS22, COL7A1, FJX1, KRT7, AMH, GPR3, IGF2BP3, DMBX1, CELSR3, TMPRSS3, PTP4A3, XKRX, LRRC8E, HAGHL, SAXO5, VSNL1, MMP1, SNTB1, TNS4, TRIB3, RNF183, PAQR4, SLC7A11, KIF14, EPHX4, CEMIP, CPNE7, C5orf46, DBNDD1, SP5, HILPDA, TACSTD2, CLDN1, CA9, CST2, TP73, LRP8, STRIP2, CXCL3, BMAL2, MYBL2, TMEM132A, HOMER1, GRIN2D, TESC, GDF15, RAET1L, SLC6A6, ALDH3B2, TNFSF9, MTHFD1L, CIMIP2C, COMP, KRT23, GRHL3, ANKRD13B, SLC4A11, KIAA1549, ESM1, NEK5, ORC6, SLCO5A1, ADAMTS6, ANLN, PKP1, KLC3, TPX2, UNC93A, SAPCD2, HTR1D, ULBP3, MAPK15, RECQL4, DDIAS, TIMP1, PSAT1, SMOX, SIX1, PABPC1L, DNAH2, SCD, GABRD, ETV4, OXTR, RPL36A, LARGE2, LRRC36, CDKN2A, KLK6, LMTK3, UBE2C, EPOP, IQGAP3, SLCO4A1, VWA2, ATP11A, CITED1, ENC1, RDH16, TFAP2A, COL11A1, GSDMA, ULBP2, TCN1, SPATA12, SIX4, RHEBL1, CDC25B, SHH, PMAIP1, TGFBI, NOX4, CBX2, OSBPL3, TMPRSS13, PHLDA1, GJA3, AUNIP, CXCL1, SH3TC2, CLDN2, NUF2, SIM2, TFR2, NOTUM, STRA6, DNAH5, CENPI, DUSP4, EGFL6, APLN, BRCA2, SPTBN2, KCNH8, PLEKHS1, FXYD5, MCM10, RAD54B, S100P, NEBL, CCNP, INHBA, MSX2, BFSP1, SERPINA4, UNC5CL, PDX1, RELL2, TEAD4, GLS2, DPEP1, IBSP, SKA3, STC2, CYP27B1, FUT1, GRHL1, PRR7, COL10A1, S100A2, PRDM12, CELSR1, ARID3A, MACC1, FABP6, DHRS2, RHPN1, MSX1, ATP6V1C2, XRCC2, NXPH4, ULBP1, CXCL8, ASPHD1, SEC14L2, SULT2B1, NKD1, CCNO, ERCC6L, CFAP92, TNFRSF12A, IRX5, E2F7, PRKCG, SERPINB5, FAP, STC1, SLC7A5, ALKAL1, LEMD1, CCDC78, CCDC150, PPM1H, FEZF1, MET, TAS2R38, UHRF1, WDR62, CARD14, CDH3, GAD1, STK31, CLEC5A, CST1, SOX9, WNT7B, AJUBA, C2CD4A, FGFR2, ZNF695, MMP7, OTX1, WNT3, PERM1, GTF2IRD1, FOXQ1, SALL4, PBX4, TLX1, FANCB, CCN4, WNT2

Column: 41540_2020_168_MOESM3_ESM.xlsx-hnsc-switch
Caption: Among the tumor class, we found a prevalent set of **2**  Supplementary Data 2
Genes (101): ARSI, TPX2, ANLN, CDCA8, FSCN1, TRIP13, FOXM1, SHCBP1, CDCA3, AURKA, B3GNT4, RUMY4, CENPI, XRCC2, ASPM, CENPA, GAD1, GPRIN1, RDH16, MYBL2, KIF20A, TEDC2, BAIAP2L2, CEP55, KIF18B, DTL, MKI67, IL1A, SH2D5, BIRC5, RGS20, MTFR2, ULBP2, HMMR, RND1, AURKB, KIF18A, PLK1, CFAP251, CENPF, TROAP, CDC45, CAB39L, NEK2, EXO1, UBE2C, GTSE1, SPAG5, KIF23, RUMY2, ORC6, H2AC8, IQGAP3, CLSPN, AUNIP, RUMY1, UHRF1, CDC20, KRT16, DLGAP5, TTK, SHOC1, BNC1, CLYBL, KIF2C, BUB1B, TM4SF19, DEPDC1B, FRMPD1, KRT17, CDCA2, HJURP, MYO1B, CIP2A, TOP2A, KIF4B, BUB1, TK1, MCM10, LDHD, CDCA5, TUBB3, CENPE, PKMYT1, E2F7, NCAPH, CDC6, SPC24, CCNB2, NEIL3, KIF4A, NUF2, MELK, SLC7A11, SLC2A1, KIF14, DCBLD1, CLMB, SLC16A1, CKAP2L, RAD54L

Column: 41540_2020_168_MOESM3_ESM.xlsx-kirp-switch
Caption: Among the tumor class, we found a prevalent set of **2**  Supplementary Data 2
Genes (128): TMSB10, BUB1, CDT1, PIMREG, PSORS1C1, CLGN, CDC45, DDB2, MTCL3, KRT86, EME1, HAMP, ABCA12, CDKN2A, ARHGAP22, SYT14, HYAL1, ANLN, KCNV1, CLSPN, CCDC88B, ALOX5, CD68, PKD1L2, TROAP, APOC1, E2F1, TBX15, RGS17, CCNB2, CD300C, POLQ, BUB1B, SIGLEC8, TPK1, VCAN, CREB5, GPRIN1, DNM1, PXDN, BHLHE41, SEZ6L2, CDCA3, PTPRH, MAST1, KRT81, CPNE7, CA9, ANKRD13B, POGLUT2, EDA2R, MYBL2, SRCIN1, TNFAIP6, AHNAK2, CEP55, RDM1, E2F8, IGDCC4, GINS2, MET, SPATA12, TNFSF9, CCND2, KIAA0319, MNX1, AURKB, BTBD16, PHLDA3, PCLAF, TEDC2, PLK1, MELK, RGS20, ADORA3, MSC, SLCO5A1, CHRNA6, AKR1C2, FANCA, ENO2, PKMYT1, TPX2, CLU, E2F2, PTTG1, ASF1B, DTL, NEK2, ASPHD1, UHRF1, RHBDF2, TUBB3, UCN, RASGEF1C, BIRC5, CDCA8, HROB, HK2, SERPINE2, DLX4, GOLGA7B, SCG5, RAD51, RASSF10, ATP8B3, MTFR2, FCGR1A, FCGR3A, SDS, SLFN13, TREM2, EMILIN2, ONECUT2, PAQR4, CDC6, SYT12, BBC3, H2AC25, C3, PTGFRN, SH2D5, BRSK1, ITGAX, PLCD3, EN1, EZH2, LILRB4

Column: 41540_2020_168_MOESM3_ESM.xlsx-luad-switch
Caption: Among the tumor class, we found a prevalent set of **2**  Supplementary Data 2
Genes (336): CASKIN1, IL36R, PERM1, EGF, YBX2, PPAT, KRT80, SHH, AUNIP, TBX15, IQGAP3, GPT2, UBE2T, FHL2, F12, WNT3, CEP55, ATP10B, MATN3, B3GNT3, FKBP11, SPC25, HNF4G, SHOC1, GCNT3, CDT1, FUT2, RHBG, TPX2, COL10A1, XAGE1B, BEAN1, SRRM3, PROM2, CDCA5, ESPL1, RAD54L, PLPP4, H3C4, CDCA3, MMP13, RHBDL1, KIF14, GINS4, MCM10, KCNQ5, KCNQ3, KRT16, SRPK3, EPHX4, CARD14, PLK1, RTN4RL2, RAB26, SIX4, SALL4, BASP1, HJURP, ARHGEF39, XRCC2, BHLHA15, NCAPG, MNX1, PLK4, POLQ, RECQL4, ZNF695, RHBDL2, RASAL1, DLGAP5, MYEOV, NEK2, CLSPN, CGREF1, OR51E1, RAD51, NUSAP1, PLAU, STIL, GRHL3, RBBP8NL, PAEP, PYCR1, STRIP2, ZIC2, GREB1L, SGO1, H2BC5, ITPKA, SACK1A, PTPRH, CHEK1, KIF15, C5orf34, B3GNT6, KDELR3, LGR4, PCLAF, EPN3, GALNT14, FAM178B, KNTC1, WDR62, MESP2, CENPI, EXO1, KRT81, WFDC3, ENTPD8, TFR2, BRIP1, SKA1, STYK1, RALGPS2, ORC1, SYT7, FRMD5, GOLM1, PITX1, KIF26B, KPNA2, PIMREG, RGS17, MND1, ADAM8, EFNA3, ERO1A, ADM2, ABCC3, MMP11, C16orf89, PRC1, NCAPH, NDC80, CDCA8, OCIAD2, ERCC6L, IBSP, HELLS, PLAAT1, DEPDC1, NME1, MEX3A, CDC20, MYBL2, HHIPL2, GREB1, CDKN3, INAVA, SLC2A1, APCDD1L, GPRIN1, EME1, KIF11, CPNE7, ANXA3, FAM111B, TICRR, UHRF1, XDH, ONECUT1, KIF20A, COL11A1, KCNN4, ALOXE3, SPDEF, DUSP9, DDIT4L, BARX2, GINS2, PLXNB3, KIF18B, SKA3, SPC24, BIRC5, MMP17, THBS2, TTK, STX1A, MMP8, CYP24A1, C11orf86, ETV4, PLEK2, RAB19, ZYG11A, DNA2, P4HA3, GTSE1, CABYR, TMT1B, PBK, TONSL, EZH2, KRT86, PLPP2, COL3A1, TLL2, RAD51AP1, OVOL1, KISS1R, COL5A2, MKI67, NGEF, ASF1B, TFAP2A, B3GNT4, DIRAS1, PPP1R14D, FOXM1, SPAG5, KRTAP4-1, RCC1, SRD5A3, PHLDA2, PRSS50, NEIL3, GINS1, ESCO2, MMP1, SPTB, AURKB, SHCBP1, HMGA1, TRIP13, CENPF, PTTG1, EPHA10, KIF4A, CENPU, TUBB3, RDM1, RRM2, PTGES, CCNE1, GOLGA7B, E2F8, CDC6, OTX1, HSF2BP, CCNB1, KIF23, SAPCD2, XKRX, POLE2, SLC6A11, CKAP2L, TROAP, HROB, CCNB2, MELK, CENPK, ARHGAP11A, AURKA, GJB2, ARL9, SELENBP1, HS6ST2, DEPDC1B, BCL2L15, CBLC, SLC17A9, SPTBN2, SYT12, FERMT1, ASAH2B, CDCA2, MDK, CHAF1B, MUC13, DMBX1, ADGRF4, EGLN3, TK1, PPP2R2C, ZWINT, LINGO1, TYMS, ORC6, BUB1, ADGRD1, CDC45, ABCA12, PRR11, H2AC8, ADAMTS14, ECT2, IL31RA, FANCI, ACY3, FGF11, CCL7, TNFRSF18, PLEKHN1, RMI2, CDK1, TMEM184A, BLM, ZBTB16, CENPA, FBXO32, KIFC1, CNFN, TEDC2, MAD2L1, MC1R, IGSF9, COXFA4L3, DSP, SLC16A12, BUB1B, TMPRSS4, ANLN, EPHX3, CRABP2, ASPM, UNC5CL, SPAG4, HMMR, HMGB3, CEMIP, PITX2, CENPE, TOP2A, CCNA2, LYPD1, KNL1, EFNA4, NUF2, NMU, CDC25C, RPL39L, PKMYT1, KIF2C, CCNP, C5orf46

Column: 41540_2020_168_MOESM3_ESM.xlsx-lusc-switch
Caption: Among the tumor class, we found a prevalent set of **2**  Supplementary Data 2
Genes (263): MND1, AUNIP, HELLS, CDK1, FGF11, NMU, KRT6B, EFNA3, PTTG1, CCNE2, FSCN1, ADAM12, RMI2, CENPK, CDCA5, GJB3, CRABP2, CLSPN, TONSL, KRTAP4-1, MCM2, KIAA1549L, F12, ABCA12, DEPDC1, TESMIN, NKAIN1, ARHGEF39, SKA1, TMEM132A, RAD54B, TFAP2A, E2F8, CDC25A, LARGE2, ZNF488, NDC80, MMP1, GINS1, DTL, ITGB4, GPRIN1, CELSR2, TOP2A, PLPP4, KRT6A, NUSAP1, IQGAP3, B3GNT4, SACK1B, KRT16, SPC25, RDM1, TROAP, HMMR, UCN2, CCNB1, DUSP9, CERS3, MELK, ZWINT, ARHGAP11A, PKMYT1, ZNF695, FANCB, SPC24, NEIL3, C5orf46, S100A2, KREMEN2, CDC25C, SPAG5, UBE2S, CBLC, RFC4, LYPD3, EGLN3, SPOCK1, POLE2, ERCC6L, MEX3A, TRIM29, UBE2T, PLEK2, FOXM1, SGO1, RAD51, DQX1, NECTIN4, ECE2, ORC6, BLM, RAB3B, KRT17, SHCBP1, STIL, CDK5R1, COL7A1, TMEM158, IRF6, ECT2, RPL39L, DSP, DSC2, RUMY4, HOXD11, HOXC13, AKR1B15, RRM2, GRHL1, SLC6A8, TRIP13, TICRR, PLK1, E2F2, FANCI, CENPM, KIF2C, PCLAF, EXO1, CDT1, C5orf34, CHRNA5, OIP5, ORC1, CDCA3, PBK, LHX2, SH2D5, ESPL1, KIF15, KIF11, GABRQ, RCOR2, TMEM171, NCAPG, HJURP, RUMY2, E2F7, COL11A1, PRR11, CCNF, CIP2A, CDKN3, CENPW, EPN3, SKA3, CCNA2, NEK2, POLQ, CENPE, NUF2, CDC20, MMP12, TK1, PNCK, ASF1B, AURKA, CENPF, BRIP1, WDR62, B4GALNT4, PIF1, CDCA8, PARPBP, PRC1, BUB1B, DNMT3B, TNS4, PERP, MMP28, PIMREG, CCNE1, MELTF, UHRF1, CASKIN1, CENPI, MYBL2, HMGA1, BUB1, NKPD1, MCM4, CDC6, DLGAP5, SAPCD2, DEPDC1B, ASPM, KIF18B, GJB6, IGSF9, CEP55, ARHGAP11B, PITX1, MARK1, GPER1, NXPH4, RAD51AP1, FERMT1, KRT6C, TTK, RAD54L, KIF4A, PSAT1, ARTN, KIF14, CDCA2, MCM10, ATAD5, ANLN, UCK2, EZH2, RUMY1, TEDC2, PLA2G4F, CHEK1, PYCR1, KNL1, AURKB, GTSE1, RECQL4, EME1, SACK1D, FOLR3, TPX2, GINS2, PPP2R2C, PLK4, UBE2C, HASPIN, SLC2A1, GINS4, DLX2, APCDD1L, SPTBN2, SLC7A5, CCNB2, BMAL2, MMP11, ESCO2, SERPINB5, MAD2L1, PRB3, KIF20A, TYMS, XRCC2, CDC45, SKP2, MKI67, CKAP2L, NCAPH, HROB, KIFC1, BIRC5, KIF23, CST1, CCDC150, CENPU, ALDH3B2, NECTIN1, KLC3, CENPA, WDHD1, CTSV

Column: 41540_2020_168_MOESM3_ESM.xlsx-prad-switch
Caption: Among the tumor class, we found a prevalent set of **2**  Supplementary Data 2
Genes (200): MCCC2, AURKB, ELOVL7, ESRP2, OR51E2, IRX4, TRIM36, HOMER2, H2AC17, OR51E1, ONECUT2, SKA1, FFAR2, TEDC2, GPR160, TUBB2A, APBA2, CHDH, HMMR, PODXL2, CECR2, KLK3, SLC12A8, NKX2-3, STEAP4, BICD1, GHRHR, TMTC4, STEAP2, SFTPA2, FGFRL1, FOLH1, C9orf152, GLYATL1, ABCC4, LUZP2, LMX1B, AMACR, PIMREG, SLC6A11, H4C16, SIM2, SIX1, STX19, PDE3B, DBNDD1, C1orf116, TRPM8, FEV, STEAP1, NWD1, NKX3-1, MBOAT2, IQGAP3, ALDH1A3, SH3RF1, ELOVL2, SEPTIN3, TARP, CDCA8, COLEC12, NCAPG, CENPM, NEIL3, CHRNA5, BEND4, TRIP13, KIF20A, HJURP, ELFN2, EPCAM, MMP26, MESP1, ENTPD5, CDC25C, SAPCD2, RIMKLA, CENPA, ASPHD1, HPN, TGM3, BIK, LRFN1, CCNB2, SLC27A2, CASKIN1, CAMKK2, GAL, APOA1, KLK15, CCNA2, ADGRV1, KIF4A, TTK, HS3ST4, TROAP, TMSB15A, EZH2, NEK2, SLC13A3, DNAH5, FOXA1, SYT7, KLK2, ADRB1, PLA2G2A, FOXM1, PYCR1, SPAG5, PABPC1L2A, PRAC1, LRIG1, PCLAF, SLC45A3, ZIC2, NUP210, SBK1, TLCD1, FASN, CCDC110, APOF, TMEFF2, FAM111B, MYRIP, CFAP65, H2AC25, SPDEF, STIL, TRIB1, MELK, MARCKSL1, PTP4A3, GPRIN1, GUCY1A1, CDK5R1, OTX1, ARFGEF3, UBE2C, CGREF1, ARHGEF38, CHRNA2, ELAPOR1, HOXC6, RAP1GAP, CNTNAP2, PLK1, PABPC1L2B, SKA3, GTSE1, HOXB13, CDCA5, GJB1, C2, KLK4, RRM2, PDLIM5, CTNND2, TPX2, PMEPA1, F12, C2orf72, BIRC5, TSPAN1, RAB3B, PBK, DLX2, CENPF, DLX1, H2BC26, BUB1B, ZIC5, SLC19A1, SAMD5, TRPM4, GALNT7, CENPN, DLGAP5, RALGAPA2, KIFC1, DSC2, SPTBN2, PTPRN2, EPHA10, SLC7A11, ARHGEF26, MYBL2, PRR7, NEK5, ADM2, SMPDL3B, GOLM1, PPM1E, SPOCK1, PCSK6, MKI67, SLC43A1, TMC5, PRAC2, RTN4RL2, MYBPC1

Column: 41540_2020_168_MOESM3_ESM.xlsx-ucec-switch
Caption: Among the tumor class, we found a prevalent set of **2**  Supplementary Data 2
Genes (314): RAD54L, ERCC6L, CDC25C, MMP1, SKA3, TK1, CASKIN1, DBNDD1, DSP, MREG, F11R, DNA2, CENPE, TPD52, HELLS, BUB1, KIAA1217, E2F7, SMC4, SLC12A8, PODXL2, EPHX4, CITED4, HJURP, B3GNT4, ASPM, SLC29A2, KIF20A, CCNA2, POLE2, DEPDC1B, POLQ, SAPCD2, PARPBP, CDC6, SCEL, DGAT2, NFE2, SBK1, MYO10, GTSE1, CENPF, UCK2, PAFAH1B3, ESM1, OTX1, FBXO16, TUBB3, PLK1, CDC45, JADE2, POC1A, S100A11, DLGAP5, SLC2A1, FIRRM, JPT1, NHSL1, MT1G, HOMER2, STIL, PAQR6, DEPDC1, SPAG5, KCNMB2, MCM2, MELK, DRAXIN, PIMREG, TACC3, SLC19A1, TERT, GRHL3, CENPK, CKAP2L, PDIA2, RHBDL1, E2F2, ESCO2, IFI30, SACK1F, MMP12, DSCC1, KIF18A, FAM110A, TFAP2A, EIF4EBP1, CPA4, CA2, FANCD2, FEN1, IGSF9, ZNF750, ORC1, NCAPG, NECTIN1, ELF5, CDC20, EZH2, CDT1, RHBDL2, RHOV, TROAP, ABRACL, PYCR1, RMI2, MAPK13, DNAH14, TMEM79, FOXM1, LGALS7B, M1AP, MTFR2, SULT2B1, UBE2T, LARGE2, SPP1, CDH4, ZWINT, DPP3, NEIL3, ORC6, MAD2L1, BORA, SYT4, AURKB, NMU, SEL1L3, PROM2, KISS1R, GINS4, ABCA4, TMEM132A, TESMIN, CCDC150, GDA, GMIP, CCDC18, SLCO5A1, TDRKH, BRI3BP, PCK2, RAB11FIP4, KIF18B, FOXH1, AURKA, ZNF695, KCNS1, UHRF1, FANCA, KIF11, SLC7A5, CHMP4C, GRIN2D, SIX4, SLC25A10, SPINT1, BIRC5, PACSIN1, HMGA2, PLEKHN1, ARSH, TBC1D7, RECQL4, RNFT2, RGS20, RRM2, FOXP1, TET3, ATAD2, SFN, EFNA3, PKMYT1, KLC3, XRCC2, SGO2, CCNE2, CKAP2, BLM, DIAPH3, CKS2, DSC2, PSAT1, PBK, LAPTM4B, ADM2, CDK1, GEN1, TRAF4, DDIAS, CDCA2, MYO6, ASF1B, TMPRSS13, MAP3K9, NEK2, ACSM1, AUNIP, MEST, PLA2G4F, TONSL, OVOL1, CHEK1, SLC5A6, KIF4A, RAD51, S100A2, MND1, TMPRSS4, RDH10, ZFP36, RAC3, ESPL1, TRPM2, CDC25A, SMPDL3B, PFKFB4, E2F5, SHCBP1, CRYBG2, FASN, FUT3, SLC16A10, DLX5, PACC1, ARHGAP11A, KNSTRN, SGO1, CCNF, NUF2, MYBL2, NFE2L3, CENPA, PGD, HMGB3, STX19, ENTPD7, UBE2C, TDRD1, TEDC2, SAXO5, NECTIN4, CCNB2, FANCI, GINS1, PIF1, PLK4, BUB1B, SPAG4, RCC1, MEX3A, CEP55, KIF2C, CDCA5, ANLN, HASPIN, MKI67, MTFP1, CDCA8, SPC24, ARHGEF16, OCIAD2, TOP2A, PRAME, PSD4, TMEM72, NUSAP1, LIN28B, USP18, ZNF296, ERO1A, ABHD11, SLC6A20, SPTBN2, CCNB1, RCC2, TACSTD2, SDC1, ARHGEF19, EFNA4, KIF14, CENPU, NUDT5, MCM4, LMNB1, TSACC, PRC1, H2AX, CIT, PCLAF, IQGAP3, ISG15, HK2, BOP1, ADAMDEC1, KRT8, MTARC1, NCAPH, DNMT3B, TPX2, MCM10, TIMELESS, FOSB, CKMT1B, NAV2, PLEKHG6, F12, SATB1, LY6K, TUBA1C, TTK, KIF26B, FLVCR1, NUP210

Column: 41540_2020_168_MOESM3_ESM.xlsx-AD-switch
Caption: Among the tumor class, we found a prevalent set of **2**  Supplementary Data 2
Genes (338): ZNFX1, TNFRSF10B, EIF4G1, KCTD13, CFP, SEMA4B, YIPF6, UNKL, ADAR, MAP4K4, ALDOA, SKIC2, IL17RA, PAF1, GSN, CSK, MRTFA, ZYX, FBXO46, TLN1, CERS2, STRN4, POR, ZNF385A, NFYC, F8A1, CLDN9, ITGB2, VPS18, AGPAT1, GGA3, MTF1, MAST3, ABTB1, DEDD2, ZYG11B, SH3BP5L, CFL1, SIPA1, STIM1, CAPN1, SP1, PNPLA2, TAPBP, GATAD2A, COLGALT1, RAB40C, POU2F1, APBA3, WBP2, VPS37B, SP2, ZNF213, PLCB2, TTLL3, UQCRC1, STX5, ATP6AP1, SEC16A, DVL3, TIMP1, VPS39, ARF1, RHOG, EFHD2, ARAF, TUBB4B, MFN2, CTDSP1, NBEAL2, UBALD2, CHMP1A, PLEC, PTPN6, KIAA2013, CNNM3, OS9, PNPLA6, GNAI2, LRCH4, FSCN1, GBA1, MSN, WDR1, ANKRD13D, EHD1, RBCK1, DCTN1, NLRP1, ZC3H18, SEC24C, CAPN15, RPS6KA1, SEMA4D, CLK2, ARID3A, UNC13D, ABHD4, ATG9A, LAMP1, UGGT1, RFNG, TIRAP, AKT1, TRAPPC12, ABHD16A, TBC1D20, STAT5A, ARHGEF2, APBB1IP, PIGT, PCBP2, OSCAR, ZNF672, GPR137, PPP1R11, SQSTM1, STXBP2, ATP6V0D1, DHRS1, IKBKG, GMIP, GBA2, WWC3, HLA-B, MAP4K2, FERMT3, ADAM8, RNF44, PLEKHM1, BABAM2, PRRC2A, UNC93B1, KLF2, TRANK1, STAT3, HELZ, CCNI, CYTH4, TRIM41, SLC9A1, PTPA, ST3GAL1, MED12, ITGAL, GNS, MARK2, RIC8A, PLEKHB2, RELB, RAB37, ZC3H3, WDR13, COPG1, PRKD2, RIPOR1, TYK2, ACTN4, INPPL1, RNF31, SLC38A10, STAT5B, SAFB2, NR1H2, FOXO3, UPF1, GNL3L, RHBDD2, SORT1, SORL1, GNAS, VCL, RAPGEF1, SETDB1, ICAM3, ALDH3B1, ATP6V0A1, SH2D3C, IL2RG, IMPDH1, DCP1A, UBE2L3, PTOV1, MKNK2, NXF1, CALCOCO1, PI4KB, ATG7, ARHGAP1, COASY, TSC2, ACIN1, CLPTM1, MED22, FMNL1, ADRM1, GMEB2, FLII, BANP, AKNA, TAOK2, REXO2, AGTRAP, RRBP1, ZSWIM4, CAPNS1, RHBDF2, KMT2E, NFKB2, TCIRG1, ARCN1, ZNF692, POLR2A, SHKBP1, ZSWIM8, FBXW5, PARVG, RRAGC, SF3B4, SERTAD1, GRN, ITPK1, PIAS4, KPNA6, PIP5K1C, GATAD2B, FLOT1, GLYR1, FOXJ2, ACSS2, AHCYL1, CXCL14, SEMA4A, CTSD, RAB4B, PIK3CD, CLN3, LMTK1, ILK, RBM10, NADK, PCNX3, ANKZF1, SH3BGRL3, UBA1, EPN1, GMPPA, VPS8, GPR108, ATP2A3, ITGA5, SF3A2, KIAA0513, TMEM131L, STK11IP, RARA, MTMR14, STK10, CORO7, TUBA1C, ATXN7L3, PKM, MYH9, SULT1A3, NCKAP5L, ANXA11, PHKA2, DYSF, GDI1, RTL8C, ACTR1A, BICRA, SPATA2L, MAP3K11, HGS, MICU1, G6PD, TPP1, EXTL3, TOP3A, SUPT6H, MBD6, REXO1, ACTN1, SRF, VPS72, CIC, RBM42, IDH3G, NDE1, MGAT1, APLP2, DENND1C, AP1M1, CDC42EP4, DNAJC5, ELMO2, PPP1R14B, NUCB1, PITPNM1, JUND, ZNF362, SLC35H1, TRPC4AP, RENBP, DYNC1H1, RIN3, CCDC97, CTSB, RNF4, SASH3, MNT, SMARCC2, BCKDK, INTS3, UBE2M, KATNB1, ELF4, LRP10, SH3BP1, UBR4, TRIM26, COPA, MED15, TMEM184B, DNM2, ARHGAP33, GDPD3, AKAP13, TP53I11, SCAP, RAC2, MICAL1, MOB3A, DBNL, RYBP, DTX2, RXRA

Column: 41540_2020_168_MOESM3_ESM.xlsx-COPD-switch
Caption: Among the tumor class, we found a prevalent set of **2**  Supplementary Data 2
Genes (55): EPRS1, RAPGEF6, GGNBP2, SSR4, CLPX, SLC46A3, CHAMP1, PSMC2, EXOSC7, ALDH18A1, ZNF143, WDR12, MANF, YPEL5, NHLRC2, TRIP11, ZNF597, GEMIN5, ELMO1, TBC1D15, CD24, TOX3, FBXL5, ARFGEF2, NAV3, GORASP2, ARB2A, FEM1B, TUFM, SELL, DAP3, PTDSS1, ZNF207, PPAT, CD8A, SRP19, SMARCC1, RAD50, INTS12, HADH, STEAP2, SAP130, IRAK4, COPB1, SPP1, GYG1, CTCF, THAP12, FAM81A, HSP90AA1, PDE3B, EIPR1, MRPS30, MRPS27, HSD11B1

Column: 41540_2020_168_MOESM3_ESM.xlsx-IC-switch
Caption: Among the tumor class, we found a prevalent set of **2**  Supplementary Data 2
Genes (76): ESRRG, TUBA3E, MRPS25, STRADB, GRM8, COX7B, NDUFB2, COX4I1, CYC1, MRPS24, IDH2, ATP1B1, CSDC2, ENDOG, KCNJ11, HADHB, PRODH, MZT2A, AASS, PLEKHH1, HOOK1, NDUFB10, VEGFD, SCGB1D2, KCND3, SNRNP25, EPN3, DECR1, HSPB3, RBFOX1, PGP, PAIP2B, ERCC1, MRPL41, CHST9, ESRRA, SLC5A1, FNDC5, CKM, TUBA3D, ETNPPL, NDUFB9, CHDH, OPLAH, GPT, CHAC2, PGAM2, TRMT9B, COX5A, ACADVL, HMOX2, GNMT, SYT7, MYL3, NDRG4, TNNT2, UQCRC1, PLIN5, COX14, ACADSB, BMP5, EHF, SGPP2, SLC26A9, COQ10A, MYH6, MZT2B, AQP4, MACROD1, CA14, BLM, ASB10, ZNF682, C6orf136, PPP1R1A, RANBP17

Column: 41540_2020_168_MOESM3_ESM.xlsx-NIC-switch
Caption: Among the tumor class, we found a prevalent set of **2**  Supplementary Data 2
Genes (78): ERCC1, SLC25A4, MTIF2, ACADVL, ITGB1BP2, ADRB1, CYC1, CMC4, NDUFV2, CKM, NDUFS6, MACROD1, PPP1R13L, TNNT2, COQ3, ACSS1, TUBA8, ASB10, NDUFB2, PTDSS1, ZC2HC1C, SLC5A1, C6orf136, PGAM2, COQ9, COXFA4, COX6A2, NKX2-5, GLRX5, HADHB, STRADB, PLN, UQCRC1, DBNDD2, COPS5, NDUFB9, CA14, NDUFB1, HYAL1, NDUFAB1, CPTP, SLC25A12, FNDC5, KLHL38, IDH2, PAIP2B, COX7B, ATP5F1D, MRPS33, MAPKAPK3, ATP5MJ, NDRG4, ATP5MC1, CCDC85C, PGP, RBFOX1, SYT13, FUNDC2, HSPB3, TTN, DECR1, SYT7, AK1, SMYD1, ECSIT, TMEM177, COX5A, PERM1, ISOC1, TIMMDC1, MYL3, CCDC28B, KBTBD13, APOBEC2, NDUFB10, MRPL12, HAND1, CITED4
